Source: Rummagene, which extracts columns of genes from supplementary tables. Genes are given as human symbols even where the study used another organism, and not in the table's order.

Genes (7): C2 C3 C5 C6 C7 H1-0 HSPB8
Column: research.0458.f1.docx-3-Table_S4_Fractional_atomic_coordinates_for_the_unit_cell_of_COF-3

Paper: PMC11345538
